Source: Rummagene, which extracts columns of genes from supplementary tables. Genes are given as human symbols even where the study used another organism, and not in the table's order.

Genes (7): ABCB7, ADARB1, ADARB2, FBN1, HCRTR2, OXR1, TERF1
Column: 438_2023_2073_MOESM1_ESM.docx-3-Table_S4_Partial_pathway_of_pyriculol_found_in_P_infestans_using_Geneious_Blast
Caption: numbers of the contigs and scaffolds of the assembled genome are shown in Table **S1**  Supplementary file1 (DOCX 349 KB)

Paper: PMC10657286
